Gene lists read by software from the paper's tables and supplementary files (Rummagene). Names were converted to human gene symbols, whatever the organism studied; row order is not kept.

Genes (356): ABCA12, ABHD5, ACAA2, ACP5, ACSL1, ADAP2, ADGRG1, ADGRL2, AIMP1, AKTIP, ALDH3A2, ANG, ANLN, ANP32B, APEX1, APOE, AQP9, ARHGDIB, ARHGEF28, ARL8B, ATAD2, ATP5F1E, ATP6V1B2, AURKA, AURKB, BANF1, BBOX1, BCCIP, BCL11A, BCS1L, BDKRB1, BHLHE40, BIRC5, BNIPL, BRK1, BSPRY, BTG1, BTG2, BUB1, BZW2, C9orf78, CA12, CAMK1D, CAPNS2, CARD18, CBX3, CCNA2, CCNB1, CCNK, CDC20, CDC25C, CDC26, CDCA5, CDCA8, CDIP1, CDK4, CDKN3, CDS1, CELSR2, CENPN, CEP55, CGAS, CHCHD2, CHST14, CKLF, CKS1B, CLASP1, CLDN1, CLEC16A, CNOT12, COBL, COL17A1, COL5A3, COQ3, CPA4, CRCT1, CRYAB, CTDSPL, CTNNBIP1, CXADR, CXCL14, CYB5A, CYB5R2, CYC1, CYRIB, DDX47, DEFB1, DEGS1, DHCR24, DHX33, DLGAP5, DLX1, DMKN, DNAJC14, DNAJC19, DNTTIP1, DOK4, DONSON, DSC2, DSG1, DSG3, DSN1, DSP, EFHD2, ELF4, ELOVL4, ELP5, EPB41L3, EPHX3, EPS8L1, EPS8L2, ETFDH, EXO1, EXOSC3, FAM135A, FANCG, FBXL5, FBXO5, FBXW7, FEM1C, FLNB, FLRT3, FLT3LG, FNTA, FUCA2, FYCO1, GAB2, GATA3, GCAT, GJA1, GLRX5, GOLGA4, GOLGA7, GPT2, GSN, GULP1, H2AZ2, HASPIN, HES2, HIBADH, HMGN2, HNRNPC, HOMER2, HOXB7, HSPA4L, ICE2, ID4, IDS, IDUA, IFI44, IFT52, IL17RC, IL36RN, INPP5D, INSIG2, ITM2A, IVL, IVNS1ABP, JAG1, KANK2, KCNK6, KDM3A, KIAA0930, KIF11, KIF2C, KIF4A, KLK10, KLK11, KLK5, KLK7, KMT5B, KRT14, KRT18, KRT23, KRT6B, LAPTM4B, LCMT1, LEPROTL1, LGALS7, LIPG, LRR1, LRRFIP2, LSM5, MAD2L1, MAD2L2, MAF, MAGEF1, MAGOH, MAP1LC3A, MAP2, MAPKAPK3, MCM2, MCM4, MED30, MELK, MFGE8, MICAL1, MIMS2, MIS18A, MMP9, MRC2, MRGBP, MRPL50, MRPL9, MRPS17, MRPS34, MRRF, MTERF3, MTHFS, MTRR, MTUS1, MXD4, NDRG4, NDUFB5, NDUFB9, NDUFS3, NEBL, NEK2, NISCH, NLRX1, NOTCH1, NSUN5, NTHL1, NUCKS1, NUDT6, NUP155, NUSAP1, NUTF2, ODF2, OIP5, OPTN, ORC3, OSBPL6, PAPSS1, PARP1, PCBP4, PDCD4, PGRMC2, PHGDH, PKP3, PLCD1, PLD1, PLK1, PLK2, PLXDC2, POLE2, POLR2G, POLR2K, POLR3K, PPAT, PPFIBP2, PPIE, PPP1R14C, PPP1R3C, PPP2R3A, PRC1, PRSS21, PSEN1, PSMA7, PSMB8, PSME2, PTGES, PTPN1, QPCT, RAB11A, RAB24, RAB5A, RACGAP1, RAD51AP1, RAD54L, RAET1L, RANBP1, RARRES1, RBP7, RBPMS, RFC4, RGS12, RNASE4, RNF122, RNF128, RNF144B, RPP25L, RRS1, RUVBL2, S100A4, SACK1D, SBSN, SCAMP1, SDK2, SELENOF, SEMA3F, SERPINB7, SESN1, SESN2, SET, SH3BGRL2, SH3TC1, SIRPA, SLC20A2, SLC2A1, SLCO4A1, SLIRP, SMC2, SNRNP40, SNRPB2, SNRPC, SNRPE, SOX4, SOX9, SPINK5, SSBP2, SSR2, STIP1, STOML2, SULF2, SUMF1, SUPT16H, SYTL4, TAF2, TANK, TCN1, TEDC1, TFAM, TIMELESS, TM7SF3, TMEM131L, TMEM38B, TOMM40, TOX2, TP53INP1, TPX2, TRAK1, TRIM2, TRIM22, TRIM29, TRMT5, TRUB2, TSPAN9, TTC39A, TUBB, TUFT1, UBE2C, UBE2E2, UBE2S, UHRF1, VLDLR, VRK1, VSNL1, VWA5A, WDHD1, WHR1, XPC, ZNF215, ZNF296, ZNF524, ZWINT
Column: onc2011180x2.xls-Supplementary_Table_5-Unnamed_5
Caption: Click here for additional data file

Genes (150): ABHD5, ACSL1, ADAP2, ALDH3A2, ANG, ANLN, APOE, AQP9, ARHGDIB, ATAD2, AURKA, AURKB, BCL11A, BDKRB1, BEX4, BIRC5, BUB1, CCNA2, CCNB1, CDC20, CDC25C, CDCA5, CDCA8, CDKN3, CENPN, CEP55, CFAP251, CGAS, CHAC1, CKAP2L, CKS1B, CLDN1, COBL, CRYAB, CTNNBIP1, CXCL14, CYB5A, DEGS1, DLGAP5, DONSON, DSC2, DSG3, DSN1, EFHD2, ELF4, EPB41L3, EXO1, FBXO5, FILIP1L, FLNB, FLRT3, FLT3LG, FUCA2, GATA3, GCAT, GSN, GULP1, HASPIN, HENMT1, HES2, HIBADH, ID4, IFI44, IL36RN, INSIG2, ITM2A, IVL, KANK2, KCNK6, KIF11, KIF2C, KIF4A, KLK10, KRT6B, LIPG, LRR1, MAD2L2, MAP1LC3A, MCM2, MCM4, MELK, MMP9, MRGBP, MUCL1, NDRG4, NEBL, NEK2, NISCH, NUP155, NUP37, NUSAP1, NUTF2, OIP5, PABIR2, PALLD, PARP1, PDCD4, PGRMC2, PIMREG, PLCD1, PLCH2, PLK1, POLE2, PPP1R3C, PRC1, PRSS21, PSMB8, PSME2, PSMG3, RACGAP1, RAD51AP1, RAD54L, RANBP1, RARRES1, RBP7, RFC4, RNASE4, RSRC1, S100A4, SACK1D, SDK2, SESN2, SH3BGRL2, SH3TC1, SIRPA, SLC2A1, SMC2, SNRPC, SOX4, SPINK6, SSBP2, STIP1, SULF2, SUPT16H, TBC1D31, TCN1, TIMELESS, TP53INP1, TPX2, TRIM22, TRUB2, UBE2C, UBE2E2, UBE2S, UHRF1, VSNL1, VWA5A, WDHD1, XPC, ZWINT
Column: onc2011180x2.xls-Supplementary_Table_8-Supplementary_Table_8_Fold_change_comparison_of_154_cSCC_genes_between_in_vitro_cSCC
Caption: Click here for additional data file

Genes (36): ABHD5, BCL11A, BDKRB1, BUB1, CDC25C, CENPN, CGAS, CYB5A, ELF4, EPB41L3, FLNB, FLRT3, FLT3LG, FUCA2, GULP1, HASPIN, MAP1LC3A, MRGBP, NEBL, NUTF2, PALLD, PARP1, PLCH2, PLK1, PRSS21, PSMG3, RARRES1, RSRC1, SH3TC1, SIRPA, SOX4, SULF2, SUPT16H, TBC1D31, TP53INP1, WDHD1
Column: onc2011180x2.xls-Supplementary_Table_9-Supplementary_Table_9_Genes_specifically_differentially_regulated_in_cSCC
Caption: Click here for additional data file

Paper: PMC3219832
